Paper: PMC9297641 (part 17 of 92)
Source: Rummagene, which extracts columns of genes from supplementary tables. Genes are given as human symbols even where the study used another organism, and not in the table's order.

Column: 12920_2022_1306_MOESM3_ESM.xlsx-GO_gene_sets_used_in_the_GSEA-Unnamed_52
Caption: Additional file 3. GO and KEGG gene sets used in the GSEA
Genes (2192): TERT, NUPR1, SLC1A4, RPL35, KCND3, BAG3, SLC7A7, BIRC3, MAPK13, TTC12, SKIC2, TFAP2A, APOC2, PPP1R12A, NFKB2, ATP6V1G3, SEMA6A, GPR101, PSMD12, SHH, CNIH3, SCNN1G, DPM2, PPID, AFG2A, FGR, ZBTB1, CCDC28B, TIMM10, SBDS, SRGAP2, GTF2F1, ATP12A, TRPC5, KIF6, HPGD, PSMB6, MCM8, MYO7B, TBP, F2RL1, LMCD1, FTO, NDUFA13, COL5A1, ACR, GTPBP3, TRIM33, ARNT, BRD4, TRIP13, KRTAP10-10, EPS15, SHOX2, METTL4, ZIC2, GAMT, ZNF41, ACTR10, ADAR, CDC40, AP3D1, TPM2, PLD3, DHX16, ATP2C1, LPL, DUSP6, SH2D1A, BAX, HBB, GTF2I, CD33, EGFLAM, TP53BP1, ABCC9, EIF4E, PBX2, GABRD, BMPR2, SOS2, VCP, WAS, TMEM39B, RPA1, ELOVL3, GTF2IRD1, CA11, ING2, RPL26, DEAF1, HOOK1, INPP5E, ABCC10, TNIP2, ZBTB7B, ATP1A3, MAN1B1, GFM2, F12, TRPC1, MAPKAPK5, ANAPC2, OVOL2, ADIPOQ, MPL, BRSK2, SLC35C1, COTL1, PHGDH, TIE1, NHERF1, DPM3, DVL1, CSK, DDX6, AIRE, CHMP7, USP9X, ABCA3, TMEM107, SPTBN1, HOXD3, STOX1, IGFBP5, ABRA, PEA15, TBX3, ARL2BP, KLHL18, DARS2, CNR1, PRKAG2, HLA-DRA, SLC6A15, PSMD13, CIITA, MAP3K5, ANKH, HMOX1, SUPT16H, PCNA, GPNMB, STX17, GDF9, CMA1, NDFIP1, CCND1, SLC12A5, TGFBR3, VAMP8, CKS2, GSN, RHOQ, PPP1R3F, NRG1, CRHR1, CREB3L1, VAPA, FAP, MEF2C, CCR2, PALLD, CNTNAP2, PUS3, TNKS2, DLGAP2, DDI2, LAMP1, CLCN4, SQLE, TAF1, TXN2, USP7, CLCNKB, AIM2, PPP1R3A, COX8C, LGALS1, ZCCHC4, AMHR2, LMAN1, FDX1, C4A, HCRT, MAP1B, FANCF, HIRA, TICAM2, PPP3CA, KDR, WNT3, KCNIP2, AEBP1, MAP1LC3B, CACNA1D, ARL3, RFC2, TRA2A, CHAT, ITPKA, DLD, CNGA3, EMB, PTGS2, MIF, IFT81, PIWIL1, PLCG1, EPAS1, COLEC11, ZNF148, IL6, RAB11FIP3, CNNM2, PRLR, ERBB3, CCNYL1, ZFP36L1, PDE6A, CTCF, CSNK2A2, SMU1, RTP1, PKD1, WIPI1, ONECUT1, PYCR2, SOCS4, ADPRH, ATP8B1, ELMOD2, TRRAP, CLCN7, DHX38, JAM2, FNTA, POLR2G, ZNF540, VPS13A, CSTA, ECE1, ABHD3, ACMSD, HMGA1, PIN1, SETX, ADAMTSL2, KIF5C, KL, CYP2S1, CYFIP2, GSK3A, ADORA1, AKT1, MAPK8IP1, WNT7A, SDCBP2, RICTOR, GNL3, SLC25A1, ITSN1, ATP6V0D1, CIB1, RP9, PENK, TBX6, CHD6, KCNN3, DLX4, RAB23, NPHP3, MRAS, CD79B, RAB3D, FIBP, DTNA, WDR19, RIPK2, BAD, PIGN, GNB3, COL7A1, NUP88, GPI, GPR27, ZNF451, DRD3, PARP11, PROS1, HMBS, GNG4, UCHL1, HPS1, PDHX, SLC25A42, BDKRB1, HLA-DQA1, PPOX, PEX13, UBQLN2, CTSK, DAXX, ALG14, SLC29A4, CBS, RDH10, HOXC10, LIPH, APCDD1, PRKACA, ZFP36, YPEL5, TTBK2, GHRL, ITGA1, BRCA2, HDAC9, NFKB1, SCN1B, CD74, SIRT1, MAP3K7, SMC3, KLHL25, CD1E, EDN1, SLC35A1, ALDH18A1, PIGS, OBSL1, FOS, POU4F1, OPN5, MIS12, ADRA2C, LPIN3, LYN, CYP19A1, CSNK1E, RAC1, PRMT1, ALKBH8, MRPL17, UBTF, MSH3, CC2D1A, DDIT3, UBQLN1, PSMD2, PEX5, RACGAP1, MCCC1, CHD7, TUBB2B, TXNRD2, JAM3, SH3GLB1, SNX14, IRF4, WDR33, RPS3, NUP93, PEX6, MARCO, ITGB4, BMP5, NPR1, EGR2, RFX4, NEDD8, NBN, RAB13, MRAP, WDR35, PARP1, PPP1R13B, TOMM22, LDB2, BGLAP, CNIH2, FANCM, KLHL7, UQCRB, TPK1, MTX2, STOM, TATDN3, PRKACB, WDR81, TRIM35, ITPR1, FOXF1, PSME1, FRZB, RAB11FIP1, CTSL, RPL15, ZBTB7A, PNPLA8, IGF1, NFE2L2, OTUD4, APEX2, SNX19, CNNM4, KCNH2, TCF7L2, SGPP1, PDGFRB, PHF1, ERN1, LTBP1, KCNS2, CAMK2D, NANOS2, SLC44A1, COG4, EXOSC10, KIFC3, SNX13, CORO1B, PKD2, PODXL, ERF, NUDT2, TSEN2, GGA3, IL12RB1, MAP6D1, SLC25A29, CAMK2N1, SND1, CCT3, POLR2F, TTN, EAF2, HERC2, ADSL, DNASE1L3, PAF1, POFUT2, ARHGEF18, PRKAR1A, EML3, IL1RAP, LHX4, NOS1, EIF2S3, BTLA, RAB9A, GATA1, XRCC4, IRX1, TJP3, SPN, UCP2, PDK2, OPCML, PLA2G3, B4GALT5, SYT8, RNF168, MYO7A, KISS1R, ASGR2, HHEX, CHRNE, EOMES, CLDN7, SLC45A1, PRKDC, POLD1, YME1L1, DEFB128, KRTAP10-11, PPARA, SV2A, SCP2, KIF3B, CYP1A1, TBX21, PIGT, ITGB1BP1, TRAK2, SESN2, MAPK14, PPRC1, PINK1, KIF5B, TMEM43, TMEM106B, ACAA1, FLNB, MDH1, DHX36, RANBP3L, LRRC8A, GRIPAP1, AK1, BDNF, HLA-DRB3, LGMN, GPX4, PRDM8, AGA, RAF1, GNG2, ATF5, MYOC, FRG1, DYM, L2HGDH, LYAR, MMP14, GAL3ST2, MX1, CNOT12, EXT2, SH3BP4, BTK, PRKACG, PTPN2, CCL13, POLE, XYLT1, HFE, CD36, TRPM2, NASP, IL10RA, CFTR, CD58, LSM14A, POMT2, ZNRF2, LFNG, FBXO44, HSD17B4, NANOS1, TXNL4A, TESC, COL11A1, ADRA2A, PIK3R1, PPME1, LTA, TRIP12, P2RX7, MID1IP1, ARL6IP6, SNRPN, DAPK2, CAV1, PLVAP, SAC3D1, STIL, CPT2, YWHAE, RPS6KA4, CALCA, ITGB2, RAPSN, CRTC1, ZNF207, FBXL4, SLC20A2, PCDH19, MAPK3, ANG, GBE1, SLC9A1, OR4D6, SHMT2, PDHA1, RAB11A, HSF1, DAPK3, SRC, ACBD5, SCYL2, HEMK1, IFRD1, DSG1, SPTB, PCK2, TREX1, B3GNT4, HLA-G, ARC, GOT1, LMAN2L, HCN3, RUNX1, ZBTB20, LCN1, CDKAL1, SCO2, TIMP1, TMTC3, EP300, POU2AF1, PPP3R1, SYNPO2, ARRB1, BBS12, HLA-C, TBXA2R, PTEN, TNFSF18, SHMT1, SLC8A3, RPLP0, SIRT4, NPM1, RPS28, UGT8, GDNF, MFAP5, KCNJ10, KIF5A, PKP4, SMARCE1, SLC22A4, ROPN1B, PACS2, CLN8, SFXN1, MAP3K11, SLC39A10, CRB1, TLR3, DNAH17, CYP4A11, LEO1, MPV17, PPP3CB, COL11A2, ADD2, STK36, GRN, LMX1B, PSME4, VPS53, MAN2B1, OAT, COL6A1, ABL1, SERPINE1, VAC14, RREB1, KIAA0586, UBE2V2, BCOR, CACNA1E, CHEK2, KIF1B, NFKBIA, ATM, AP2B1, USP33, CSF1R, XRCC6, CLEC4G, HBG2, ADD1, SPG21, CNKSR2, PEX1, RUNX2, TSEN34, SYVN1, SIX3, NFATC1, MMRN2, TINF2, EEF1A1, BIN1, MRPL19, ATP6AP2, HBEGF, SULT1A1, FBLN5, EPB41, RNF14, POPDC1, DDX1, HAP1, KIT, PRX, DUSP7, ICA1, INHBB, NF1, ATP6V1E1, KCNQ1, MRPS7, PDGFC, ATP1A4, OXCT1, HOXD13, PDCD4, ALDH1L2, PMM2, OPRK1, TAF10, TMEM9, PDP2, ITGA3, IL6R, ADNP, BSCL2, TRAF2, TBC1D20, MMP9, SLC1A3, CYP11B2, TARBP2, DKK3, NFASC, MYCBP2, YTHDF1, CCDC8, SYP, KRT18, TICAM1, RFNG, ACVR1, POMGNT1, MAP1A, COL1A1, ACTG2, EXPH5, NEK1, CANT1, TMSB10, VBP1, SNAPC3, IRS2, GPC6, RTN2, ORMDL1, CD46, SNAP25, ITGAM, MSTO1, NDUFB3, FOXC2, RB1, FHOD1, ASCL2, GCKR, HUS1B, KRAS, SLC25A24, OFD1, PNPT1, POLH, MASP1, PARN, CHRNG, TNFRSF13B, MAPK8, EFNB2, HRH1, FXR1, MMP1, PHF23, RYK, SHARPIN, PEX26, SLC35A3, FZD5, LIG4, MDFI, SPOP, RPL31, NOL3, ODC1, DNASE2, PSMA1, MYH6, FCER2, SCARB1, ARMC5, SLC15A2, IL23A, RPL11, ATR, TMEM67, IFNA7, SLC25A4, FADS1, SLC25A27, KIF11, OSBP, HPRT1, CYP27B1, ZC3H7A, TEAD2, STXBP1, GNAT1, HYLS1, MYO10, VTI1A, FGFR3, RAB4A, FGF13, EEF1G, SMAD5, TUBGCP2, CDH1, PPP2R5D, RRAS2, P2RX3, DUSP3, DPAGT1, MAP2, FOSB, MYH3, SP3, POT1, VAMP2, CD80, AKAP13, SNX8, IL1RN, ERCC2, SGCB, AHCY, DPP4, OR51F1, DCK, NUS1, GOLGA4, LCK, DLG4, SCML4, NFU1, VEGFA, TAP2, GPC3, TBX20, SLC4A5, PLCE1, LPA, OSBP2, SMOC1, KLHL24, SAMM50, CXCL6, IGF1R, SLC30A8, SMARCAD1, BACE1, COX7C, CALM1, BLMH, YPEL3, FBXL17, CCL21, SYTL4, PTPRS, DNMT3A, RWDD3, ERLIN2, DYNC2LI1, COL4A1, GNAO1, EXOC8, GAS1, DYNC1H1, SPTBN2, FMOD, LEMD2, DACT1, ADAMTS10, VANGL2, APOA2, AP1G1, FOXJ1, CLTCL1, PRKCZ, IGSF11, TLE6, DRD4, HK3, GBA1, FGF9, FOXP3, GFM1, SLC35B3, CXCL12, CHD8, P2RY11, PSMD8, CAMK2G, PLEKHG2, GNE, CCL5, FUT7, GRPEL2, DHCR7, ITGA7, F7, ADD3, TTC19, VILL, GCDH, TNFRSF9, LIMK1, MN1, TCF20, COG7, PHKA2, PIP5K1A, IL4, TATDN1, DGKD, SERPING1, UQCRC2, PIK3CA, CREB1, NDE1, WDR45, IMMP2L, PSMB8, CYBB, MBTPS2, ABCD1, BMP2, B4GALT7, CIRBP, GPS1, SLC5A2, FZD3, AVEN, CCNB1, DICER1, ABCA7, CLASP1, SNRPD2, LEF1, ARHGAP27, APP, GGCX, RFWD3, CASP8, AUTS2, OMD, MAPKAP1, MLH3, PMAIP1, SLC5A5, PTAFR, NME3, OSGEP, HSP90AB1, KIAA0753, NGLY1, NT5E, SLC4A1, ECM1, SYCE1, GNPTAB, ALOX5, NEUROD2, PTPN6, PDE1A, CHMP2B, TUBE1, TACR3, EEF2, CITED2, HLA-DRB4, STX10, NDUFV2, SH3YL1, VGLL4, LRP1, UPF3B, WFDC10B, ACD, WRNIP1, HSPA5, HSPBP1, WDR46, PTN, USHBP1, ATF4, TNFSF4, PGAM1, NTRK2, DAG1, ATP2A2, IL7, FCRL3, PABPN1, FBXL7, PIK3R4, SOX18, AGTPBP1, CXCL3, FANCD2, ST3GAL2, CCL28, B4GALT3, CALM3, GDF5, PSMA3, EPB41L1, STARD5, RIF1, PIGO, BLOC1S3, PIGV, FGB, IL10, TFRC, ELOVL4, AGRP, TK2, GPBAR1, ESRRB, ATP6V1B1, FFAR2, POLG, COL4A3, TRPC4AP, CLIC4, EGR3, KCNA1, MYO9A, TMEM119, OR4D5, SLC11A2, CTSH, ARHGEF19, PSMD5, RAB3GAP1, EFNA5, DPH1, KLHL12, PLEKHA1, MYL4, XRN2, REN, NAV1, ATP2B4, JPH3, PRKCE, DDX11, GLTP, SLC18A2, EVC2, C1QC, TNP1, SEC61A1, TGFB1, PPARGC1B, PTPN11, DKC1, BCR, ITK, CYP20A1, GTF2B, NODAL, GLO1, KCNK1, SMAD3, IFT52, PRKRIP1, PRNP, PSCA, AGL, ERCC6, HSPA1A, CRX, HDAC6, CBX2, TUBG1, MAST2, ACTB, PRKCD, DHX9, LOXL3, CCDC62, MAP3K1, BRPF3, DNM2, PLK1, CCDC22, RFX3, TNF, DNAJC18, DOCK5, DYNC2H1, GALNT1, SLC30A9, KIR2DL4, TNNT2, KRT16, BLM, SPHK2, DPF3, WT1, CLASP2, PHOX2A, CYP26B1, POLR2H, ZDHHC11, MSN, ARHGAP22, MCTP2, SKI, TRIM21, TFDP2, HLA-B, LYST, PTX3, PAX2, COX4I2, SLC10A7, ZC3H8, CA2, NUP188, PPARD, TULP3, S100A10, ARAF, PTPN1, VPS13B, CTTN, IRS1, RAB42, ACTG1, CRELD1, COL2A1, FBXO5, SRP54, IRF2BP2, FES, PARP6, SPRY4, PRTN3, DACH1, RPL10, FOXRED1, BOLA3, ERC1, WDR37, HLA-A, F13A1, DGKG, RAD9A, ARL6IP1, COX5B, RAPGEF1, LARP1, RAD23A, GRIA3, CLDN19, FANCE, HRAS, LTBR, CA4, SPTBN4, PHF13, HIP1, BCL2, RAC2, SLC29A2, ARG1, ECT2, GPRASP3, LMO4, DCC, PSENEN, DKK1, NUP62, POLR3D, MAGEL2, COASY, MRPS33, GRIN1, CDC25B, DMPK, DDX3X, CRADD, ATXN2, ACOX1, LRBA, PSMA6, AHSG, PRPF8, YARS2, FGF17, ZDHHC1, TIAM1, ALOX15B, SLC22A16, LEP, ANGPT1, TRIM32, IL2RA, ERCC4, CASP10, VIL1, NUP214, ALG3, DNMT3L, GATA2, GATA4, DBT, GDI1, SLC18A1, PLA2G7, TCP1, PHF6, COL1A2, SUMO1, AXIN1, NOTUM, CPT1A, DLG3, DDT, MRPL39, PTGES2, NUP37, CLEC6A, EREG, ERBB2, COL8A2, SERPINH1, SLC31A1, STRN3, WDR5, ASNS, SHBG, MYL5, TRPM4, WHR1, PRMT6, STXBP6, CAPN2, NONO, GATA3, CALR, RUNX3, MLH1, MRPL4, UBAP2L, SOS1, PGAP1, GABRA2, WBP4, GDPD2, MS4A2, TGFBR2, KCNJ8, ETS1, ALCAM, CPAP, NEK2, CACNA1I, NCF1, DOCK6, ADRA1A, NDUFV1, SCNN1B, ADAM17, EIF4G1, PDLIM7, ALKBH3, SEMA3E, PIGF, LMBR1L, PLA2G6, HOOK3, PVR, ZNHIT3, MME, ITGAL, RPS23, NCF2, CRH, TREM2, AQP3, SDHD, ELP4, S100A16, HEY2, DCLRE1C, GNAI1, CEP290, KCNJ2, HNF4A, CTNNB1, POLDIP2, SCN3A, SULF1, POLG2, TLR9, ANAPC1, FBXO2, RYR2, ANXA1, RYR1, WNT2B, MCFD2, FRMPD4, SNRPD1, ROCK2, MRPL42, NMNAT1, COL6A3, CDC6, CRKL, PTGER4, PPP1CB, DPH5, SNRPG, ATN1, TAOK1, OPRD1, NEU1, RHOB, FLNA, SATB2, PRP4K, MTO1, SMAD4, HINT1, SLC12A2, CLPTM1, AMMECR1, TNFAIP3, DEDD2, SLC26A6, MMP28, ATP7A, NSUN4, NME1, NTHL1, EZH2, VPS37A, CDKL5, STXBP2, PTPRC, MCC, IL12A, CYP21A2, FGA, HMGB2, NPEPPS, RAD51C, ADRB2, TGFBR1, TUBA3D, FLOT2, SNTA1, ATP13A2, GZMB, PNPLA4, SLITRK3, MAPK1, RPL35A, PEX16, WWOX, FBXO4, GPC1, CRK, PSMB9, JUP, CFAP418, DHDDS, FZD2, XYLT2, NOTCH1, RAB21, CDC73, RAD21, COL6A2, GCNT2, TSKS, ETFB, CUEDC2, CREBBP, SRY, ERRFI1, ITGB1, CAV3, LMNA, SLC38A2, MOV10, CYP1B1, APH1B, MAP2K2, MYB, SNCA, TLR2, DRC4, WDR6, RORA, EIF2AK4, FBLN1, SHPRH, CSF3R, GLI1, CSAD, IL7R, STX1A, AURKB, GPR35, STS, ATP1B3, P2RY12, HADHA, AMACR, SH3RF2, KATNA1, STX11, PIK3C2A, RXRG, GMNN, AIF1, PLCB1, MORF4L2, GTF2H2, PRKCG, HIPK2, KPTN, TNC, P2RX4, PIGL, DYNLL2, GUSB, BICD2, SMARCC1, ERCC8, HADHB, CD22, BCL2L12, ZNF598, NCBP1, IREB2, PSMB4, MAP3K6, DCX, TNMD, MRPS18A, NEO1, RNMT, DTL, MRPL48, GAN, SDHC, PHACTR1, MAPT, DCTN3, HCN1, XYLB, CHST11, FTH1, SMARCD2, PFN1, HLCS, FBXW7, GJB1, PBX1, OPA1, MUC15, ERCC5, FTL, FGFRL1, PPM1A, CCBE1, MDN1, SLK, ARHGAP30, ARL2, PEX14, ERCC1, NF2, KCNMB3, SNAP23, USP10, NSUN2, CCDC3, SUPT6H, SLC28A3, TFR2, GOSR1, COL12A1, PSMD11, ACTN2, TBX22, TGFB3, CLCN2, GNG5, CD81, CSNK1D, ALAS2, TOP3A, NOS3, ARF1, SCRN3, DGKQ, SLC27A6, AKR1B1, HELB, CTSS, MDK, STK35, DOCK8, PCDHB2, BSND, SMS, KCNN4, HUWE1, HTR1A, SYT15, TMC8, ZNF675, CD19, RPL17, TWIST1, OR11H4, NPPC, ACY1, PIM1, PLOD3, AOC2, PYCARD, GNAS, MYLK, BUB1B, ALOX5AP, KCNA3, FABP7, RASA3, HMGB1, TNNI3, PLCG2, DTX3L, GUCY2F, PDK4, NDUFS7, RERE, LSS, GAL3ST3, RPL3L, POLR2A, FLI1, DBNL, RET, PRKCSH, TRPV4, PRELP, IKBKG, PPAT, ICAM1, ZFPM1, PLA2G4D, NDUFB8, F11R, GALNT2, COL17A1, PRICKLE2, CLTC, JUNB, ICMT, RAD51, ZSWIM6, VPS18, CAMP, SHC1, NTSR1, GAD2, POLR1D, ASCC1, CASP2, AHI1, SERPINB2, XPA, PUM2, PKLR, PSMD7, UGP2, PEAR1, EGF, SHF, ADCK1, EIF2B2, CD40, HP, PCCA, ULBP1, TBX18, HLA-DQB1, HLA-DRB1, PUS7, TRIAP1, GSTP1, PDE4D, RABGEF1, FASLG, DUSP22, GM2A, CAMK2B, NPR2, KIF7, PROKR2, ADORA2A, STARD13, PACSIN3, OAZ3, NSFL1C, CASK, ABCD4, FAM20C, PHLDA1, NRAS, XRCC2, MYOZ1, PARP9, APC, STAU1, EPHA4, BTD, LRFN4, OSM, SNX10, ACAD10, TFEC, PSMB2, ATP10D, ATAD1, THAP1, SLC25A19, ANK1, CNTNAP1, ATP6V1A, NOC2L, FADS3, IFNAR2, IFT140, IL6ST, ADA, DLL1, YTHDC2, DES, OGG1, GSC, TAF15, TM9SF4, HDAC8, CSNK1G3, ATP8B3, COP1, SSH1, RNASEH2A, UNC13D, ENG, DHODH, RAB3A, TSC1, TNPO1, SLC35E4, TNIK, CLDN1, AHR, USP1, RP2, CP, DNAI1, SF1, CFI, UCN, PGM2L1, TNFRSF14, EGR1, DCTN4, BDKRB2, CLCN5, LDHA, DVL2, HSPA2, CD28, PYHIN1, CTNNA1, CARF, RSL1D1, SAMD4A, ZDHHC9, IFNGR1, CELSR2, SLC6A6, BCL2L1, RHOA, RPS25, CNOT6, GNA11, SIX5, TDG, CARD11, TP53, CYBA, KLRC4, TRPV2, SPC25, NPHP1, FBXO7, FKBP1A, LRRC38, PDK3, BCLAF1, NOX4, LMOD1, NLGN4X, MYCN, CRHBP, KLF4, USP44, ATP6V1D, RPS14, EFHB, SETDB2, ADRA1D, PTK2B, C3, PTPRK, CLNS1A, IL2RG, KCNE1, CNOT3, FOXC1, ACAD8, SOSTDC1, DPP7, CBL, PTGER3, TLR4, HAVCR2, HSD11B2, KRT6A, TBL2, NDUFS2, DCST1, GAD1, WFS1, ALG5, RAB12, RC3H1, TJP2, WAC, TBL1XR1, HMGCS1, CD47, THRAP3, NUP54, FEZ1, CCR6, DGAT2, MNDA, DERL2, STIM1, PPP2R3C, MED12, MYL2, AFF2, LBR, DYSF, DLST, GUCY2D, SLC39A14, FFAR3, B4GALT1, SOD2, DCHS1, HOXA7, FH, NAP1L2, WNT2, ARSB, STAT3, MRPL1, SCFD1, NOG, CEP192, KY, SCN4B, AFG3L2, PSEN1, SYCP3, PHB2, DISC1, DCUN1D1, PLOD1, PELI3, NDUFS3, TSC2, ATP6V1G2, IFT54, HDAC4, MYH4, SREBF1, MATR3, PDSS2, GBA2, PITX1, PDGFRA, ECSIT, MCPH1, MECP2, TRAPPC2, RTEL1, GNAI2, FANCC, GATM, FBXO38, P2RX2, HIF1A, GAA, SLC31A2, TRIM37, POMT1, SPTBN5, DLX2, NUP43, SFTPD, CEP57, P2RY1, RTN4R, SPEN, H6PD, DVL3, SEMA4A, IDE, MYOD1, CLDN23, EPS15L1, UTY, SACS, NDUFS8, NTN1, CXCL9, PER1, HMX3, RPL18, ADORA2B, RRAGD, MAP2K1, BGN, IRAK4, SNW1, STAB1, ELMO1, CDKN1B, LMNB1, IKBKB, PSMA8, RAB20, JAK1, FBXW11, NFYA, MITF, HPS3, PCSK9, SSR4, STXBP4, HSPA1B, MKS1, TOR1A, SLC30A1, RPGRIP1, RAP2A, ALMS1, LTF, GAS2L2, RHEB, UBE2E2, ANXA2, GALK1, F9, CYP4F3, IQCB1, NDEL1, USP8, GPD1L, ELP3, DST, ARRB2, AIFM1, FBXL6, MLLT3, RAD52, PAX8, XBP1, THBS1, OPRM1, BAP1, ATP2B1, ADAMTS16, PLA2G10, RARA, USP11, MVK, NAGPA, BCHE, NEK8, SLC11A1, UPP1, NDN, FAM111A, MEN1, LAMA3, SMG5, PPP2R1A, CTNNA2, PEPD, NLRP1, DCTN1, GTF2H5, RAB18, SMARCB1, POLL, NRIP1, PLA2G4A, CD40LG, CACNG4, EPS8, AMFR, NFKBIZ, ARL13B, IQGAP3, SYK, PIGH, TNFRSF1A, NR3C2, UNC13A, PSEN2, SERPINB9, RNF13, EIF1AY, IMPACT, TRIO, WNT1, SRCAP, RCHY1, JOSD2, DHFR, PKP2, ZNF224, HMMR, C5AR1, GSK3B, DHH, EPS8L3, SIRT6, GLUD2, PLSCR1, THOC5, PSMC4, NKAP, CYLD, BMPR1A, ZBTB16, CD244, RNF4, VNN1, FKRP, NDUFA9, TRPM6, MSH6, TP53BP2, AXL, BNIP3, HBM, CLIC2, LCP2, EPHB4, GPC4, BMP7, NAT9, PIGY, TIPARP, DYNLL1, TERF2, PTPN22, STC1, TPI1, RNF185, ALOX15, IRF1, FPGS, PRPF4, NUMA1, IL18BP, LIPC, TAF1A, GSTM4, RP1L1, WNK1, RBM22, FOXP1, HTR2A, PAK1, PDCD5, SSU72, MT2A, SIRT7, ST8SIA3, HLA-DMB, HLA-F, EGFR, GTF3C4, DHCR24, PAFAH1B1, DNASE1, GPX6, TMOD1, KCNG2, CXCL10, C11orf65, MED28, ALX3, NMI, DDIT4, ANKS1B, RGN, FOXRED2, MRPL12, MYO1D, CNTN6, B3GALNT2, BAK1, KIAA0319, NDUFB11, RGS2, NARS2, CHST3, LGALS8, PACS1, PML, DUSP5, FBN1, GP1BA, PHF21A, ZP3, CYB5A, NPC1, POR, DNMT3B, LIPE, SLC17A5, SRF, UBB, DDX5, MYC, SIGIRR, ZDHHC2, SYNJ1, TMCO1, PPARG, FRAS1, HES5, CCL19, PIK3CD, VPS35, PECAM1, IL31RA, HSBP1, PPIB, NMT1, SLC7A5, LEPROT, GGT1, BMF, BCL11A, PSMC6, TMED9, SDHA, KCNK4, TMOD3, NEDD4, S100A9, SYNE1, EPHB2, UBE2Q2, PSMF1, TIFA, SLC26A2, LRRK2, POLR1A, ABHD10, UFC1, FEM1A, EFEMP2, POLR2C, MAGEF1, JARID2, SON, CDH23, SFRP2, NUSAP1, COMMD6, LIPT1, RBMX, EMP2, DOCK2, TRAF3IP2, JAK2, SHOC2, NAT10, ISL1, MMP2, FHL1, RELA, KLHL9, MMP8, EVC, PLEK, FXN, PPP1R16B, RUFY3, FXYD7, PLK4, TSG101, PSMD4, MTG1, RANBP2, ATRX, L1CAM, GLUL, ELN, RPS6KB1, AP3B1, ZC3H12B, STX2, DUSP1, FNBP1L, SMARCA2, PABPC1, TSPO, RAB26, GADD45A, STAT5B, LPXN, NUCB2, EXOSC7, VDR, GIT1, SMAD7, PDGFB, ATP6V1B2, BRAF, FABP4, GP1BB, RPL27, LAMP2, CYB561, SSH2, INCENP, PDE4B, TDRD9, RUSC2, PPM1G, FOXM1, HOXB9, MIPEP, TCF4, PLCB4, MAP2K3, CAMK1D, BLK, RAB6A, SLC25A12, PPP1R15B, ABHD12, TPRKB, KCNQ3, HSPB1, SCN9A, IGFBP1, NUP85, GPR132, ENPP1, SLC2A1, JAK3, TRIM39, TOR1B
